Paper: PMC12681481
Source: Rummagene, which extracts columns of genes from supplementary tables. Genes are given as human symbols even where the study used another organism, and not in the table's order.

Column: 10856_2025_Article_6915.nxml-Table_1-Formulation_code
Genes (6): F8, F2, ATP5PF, F3, F7, F5

Column: 10856_2025_Article_6915.nxml-Table_3-Formulation_code
Genes (5): ATP5PF, F8, F7, F3, F2
